Paper: PMC9618568 (part 37 of 47)
Source: Rummagene, which extracts columns of genes from supplementary tables. Genes are given as human symbols even where the study used another organism, and not in the table's order.

Column: 41467_2022_34255_MOESM4_ESM.xlsx-PEC-Unnamed_0
Caption: datasets were integrated in Seurat, and batch correction was performed with the R package Harmony**1**  Supplementary Data 1
Genes (1631): RNF150, AKT3, PPARA, DEPTOR, RETREG1, AEBP2, RAP1GAP2, ANXA2, SAMD12, PLAGL1, BICDL1, ABAT, KCNJ3, PRICKLE2, MAOA, DHRS3, AP1S3, RHEX, DHTKD1, SLC36A2, CLCNKA, FLNA, SACK1B, GPR155, LARGE1, SLC19A2, CRADD, NR3C2, PTPRJ, ETNK1, TMTC2, TENT4B, ZNF83, KRIT1, SLC22A5, FAM20C, RBM47, ACSM3, BACE2, MYO1D, CCDC85A, MAP2K6, MYLK, OSBPL10, LIN52, CRYAB, MSRB3, LRCH3, CCND3, CPEB2, NOX4, EXPH5, WNK1, RBMS2, SOX5, ATP6V0E1, RUNX1, PTGER3, TMEM51, NRG1, FRK, DNM3, LRBA, RAB3IP, PDE8B, SLC35D4, RFX2, CHL1, CHKA, LIMCH1, VIM, FAM227B, ZNF91, UNC5C, ITGA3, RASSF7, HOOK1, CTNNB1, TPT1, ZBTB46, INPP4B, SLC27A2, CDH6, MOB3B, STXBP4, CDC14A, CPT1A, TUSC3, ACVR1B, GCNT2, RBMS1, SLC25A42, CCDC12, AUH, MPRIP, ALPK2, MEIS1, PXK, AK3, TTC7B, MYL9, IER2, SHTN1, RNF19A, ENTREP2, TVP23C, AKAP1, DSTN, EPN1, ARRDC3, RAB1A, TGFBR3, CLIP4, FLVCR2, COL4A1, GLDC, CPSF6, ITM2B, CAMTA1, DPH6, UNC13B, KCNMB2, HSPA12A, RPL37A, PPM1K, STX2, HIF1A, PXN, GPC4, DENND2A, ABCC2, CTTNBP2, MLXIPL, SLC20A1, CAST, RPS6, HIVEP2, RPLP2, MGLL, PLCL2, LRRC28, SLC9A9, IDH2, ANKRD36C, ABI3BP, WT1, GOLGB1, PRKG1, ARHGEF28, CHPT1, TRPM3, GTF2I, USP53, MAGI3, TRAPPC9, HABP4, CCDC148, SLC5A3, DUSP1, RPL41, LMO7, HOXB3, METTL25, YWHAE, AIF1L, SLC25A48, ENTPD5, ADK, AFM, KLHL20, ZBTB16, GOLGA8A, ZNF609, NPNT, TBC1D16, ERMP1, SORBS1, ATP6V1A, SLC2A9, ARHGEF38, ROCK2, BCAM, TGFBR2, NFIA, ANXA1, PCDH15, ARAP2, NEDD4L, ZNF148, HOMER1, IGFBP5, TPK1, ZNF536, PDGFC, MTX2, SCNN1A, SOS2, CHD9, FARP1, EPHA3, ARFGEF2, FAM81A, CFAP54, CDH1, WDR48, IQGAP1, MAD1L1, GLG1, HSPB8, IMPA2, SLC4A7, IGFBP4, VGLL4, PTGDS, RFTN1, MLLT3, TPM1, ERBB4, PGCKA1, FYN, ATP6V0D2, ZFP36, FMO4, VCAN, SMAD1, MROH1, DHX9, BMP2K, ITGA1, SLC4A4, ZNF780B, KALRN, MTMR10, DIXDC1, RGN, EFHD1, LATS2, FRMD4A, PLOD2, FAM184A, CNOT6L, ACSS1, CDS1, FMNL2, SEMA4D, HIPK2, TFRC, SLC7A6, PON2, FRAS1, PTPN4, SHROOM3, SLC36A4, SEPTIN11, RFX3, STOX2, ITIH5, SLC6A13, COL8A1, RNF145, KIAA1671, NAMPT, MTERF1, MROH7, AFMID, LARP1, SHLD2, CCDC88A, PRELID2, LRIG3, FER, GPC5, SGPP1, TRPV4, STK39, SLC17A1, ITGB8, GRAMD1B, CLDN10, SAMD4A, BICC1, PDE1C, MECOM, ALDOB, TSC22D3, INTS6, PTPN13, NAP1L1, PHACTR3, ASPA, SH3KBP1, SNX10, CMBL, NLGN4Y, RP1, ACO1, NECTIN2, ATRNL1, NCALD, VMP1, PTH1R, TMEM67, TRPS1, TOM1L2, SPAG16, ATP6V1H, ZNF846, TRPM6, GLCCI1, TMEM165, CEBPD, RALGPS1, UBAP1, FHIT, FAT4, SASH1, CORO1C, GALM, PEPD, ATF2, ATP10A, RIC8B, PTGR1, ANXA5, NLGN1, SNX8, EFCAB13, SLC60A2, VWA8, NBEA, TINAG, SRGAP2, BRINP3, RABGAP1L, DNM1, GTF2IRD1, CLDN16, NPR1, UVRAG, NTRK2, SP100, PRKAR1B, ACO2, TMEM120B, SYTL2, NMT2, SGK2, ALDH1A1, SOD2, KIF2A, PPFIA2, TNFRSF19, FN3K, TNIK, GNGT1, MSN, ESYT2, LRRIQ1, PIK3R1, CRISPLD2, NPAS3, ZEB1, DZIP1, ZDHHC14, RAI14, KSR2, GP2, TMEM178B, PTPRS, DPYD, KIAA1217, DECR1, GALNT18, REST, RGS12, STXBP3, SLC44A5, CACNA1D, IL1RAPL2, ZNF75D, ANKH, TTLL5, ZC4H2, HOXD3, ANKRD6, CLIC5, PPARGC1A, SLX4IP, NR1H4, DGLUCY, MAN1A1, ACP3, PLEKHG3, HOGA1, RASSF4, GLIS3, VSIG10, ITGA2, ENSA, RHOQ, SNX24, AIG1, ATP1B3, CALCR, MEGF9, FAM110B, JAK1, RPS6KA5, RRAS2, ELL2, SPTLC2, CNTNAP3B, HDAC9, IQCJ-SCHIP1, KCNQ1, ANKS1B, SPAG9, TAFA1, CDK14, RALYL, PRKCI, PKHD1, PTH2R, FASTKD1, TMCO4, PARP14, HMGCS1, FAM107B, RNF212B, SCN7A, MTARC2, CDC42SE2, NT5DC1, JAK2, SHROOM2, ARHGEF10, KHDRBS1, STK32B, BACH2, KITLG, BCL6, ALCAM, DCBLD2, ST6GALNAC3, HFM1, STRBP, LAMA1, SLC45A4, RNF43, TLE4, NSMF, ZNRF3, CALD1, FIGN, TCF7L1, BDH1, CLASP1, WNK4, MINDY2, SLC66A2, DIAPH2, GULP1, MRPL1, CLMN, BRD10, AGBL4, PPP1CB, DYNC2LI1, LIMK2, ACSF2, GADD45A, AFG2A, PPM1L, AK9, ARGLU1, FGF9, PLCB4, GSE1, UQCRC2, TANK, MSRA, PLPPR1, NR2F2, HIP1, ABR, MAP3K5, ALDH4A1, DDX3Y, SPATA6L, SFI1, SLC12A3, TMEM14B, IL15, PHYHIPL, KL, KATNIP, SPATS2L, COL28A1, SLC71A1, ATXN7L1, PDE3B, SLC43A2, SEMA5A, CNTN4, SPSB1, ARL8B, IFT57, RNF130, SEPTIN10, SORT1, IL6ST, SMAD2, TTC39B, AFG3L2, PRPF38B, SAMD5, CMTM4, AGXT2, SLC24A3, LAMA3, NNT, OPTN, SFXN5, CBR4, MUC20, FHOD3, GFPT1, ACSL1, SLC7A7, ZMYND8, ITGB3, PTPN12, KLHL3, CDC42BPA, RANBP17, ITPKB, MDGA2, ZSWIM6, PDE4D, AKAP6, CEP112, RHOBTB1, NOTCH2, ACAT1, EBNA1BP2, CTBP2, HIBCH, SLC16A12, TJP2, IGFBP2, ADAM10, CLUH, SLC16A9, TEC, ADARB1, POGZ, GIPC2, TCF4, GPD2, NOS1AP, CMC1, MYO19, TANC1, ACTG1, BBOX1, ZEB2, ANKHD1, CDKL1, CPPED1, GANC, SHROOM4, MAP4K4, CHRM3, SLC22A23, GPRIN3, EYA3, LPGAT1, MXI1, CD46, SLC47A1, THRB, NR6A1, ZFHX3, DPEP1, SLC13A1, RGS3, CDK6, CAMK1D, TAF3, TAOK3, MACF1, PCSK5, MB21D2, MDM2, ADAMTS17, TMEM245, OCA2, SDK1, SKAP1, DGKD, COBLL1, EVC, PCCA, VOPP1, NHSL2, NCOA2, SLC60A1, HIPK3, SULF1, MPC1, OSMR, PHACTR2, FBP1, SULT1C4, IRF2BP2, GPI, GPC6, CREB3L2, PBX3, LBR, TMEM116, CYFIP2, SLC3A1, LRP2, SHISA9, PIK3C2G, TPD52, WAC, ABTB3, CECR2, TMEM163, MYO6, PARVA, PRKAG2, DMXL1, STK33, STAM, JUN, LHX1, EPB41L5, PLEKHA5, MSR1, CACNA2D3, CDC16, EBF1, SIL1, TPCN1, ZNF804B, SKIL, ASAP1, FGF13, LCOR, NFKB1, CFAP70, TNFRSF10B, DLG2, EXOC6, USP24, KIF26B, CACNB4, MAL, LLGL2, ABCA5, MGAT4C, ACOT11, OCLN, ABCG1, GBE1, FREM1, MAP3K1, UBAC2, RBM41, RBFOX1, ADCY5, SORCS1, THSD4, LRCH1, CNTRL, NTM, SLC12A1, F11, GOLPH3, IL4R, YBX3, RPS6KA2, SRGAP3, NALF1, FUT8, F5, PLEKHH2, IL1R1, CREB5, ASTN2, RORA, PRKN, PLCE1, CRIM1, GADD45B, ZNF704, SEMA6D, AMY2B, PCLO, BLOC1S5, MRPS6, SLC22A15, HSDL2, GLUD1, N4BP2L1, TSHZ2, ARHGEF10L, SIM2, PRP4K, MTSS1, PFKFB2, TXNRD1, SLC25A37, SEC23A, NCKAP1, NOS1, IL6R, SCGB2B2, CMSS1, KIF13B, INSR, ZCCHC14, ELP4, RANBP3L, NQO2, SCN2A, CALM2, TTC28, PKD2, NELL1, NPHS1, RNF10, AFAP1, DCDC1, TTC38, DCDC2, PLAAT3, SAFB2, GSAP, HNMT, PHC2, GNB1, RAB11FIP3, FANCC, SUCO, SDC2, VPS13D, SRSF10, RB1, MCF2L, PARP8, MME, RREB1, DST, PPP2R3A, CYP7B1, RBBP8, TAF1D, ZFP36L1, FNBP1, UBC, KIAA1958, RAB21, STPG2, BNC2, SCD5, STX7, MBD5, AKAP13, CASR, RERG, CAMK2G, KLHL13, SH3PXD2A, KATNAL1, CADM2, ST3GAL3, KCNT2, EMX2, AFF3, ETV6, DLGAP1, NFKBIA, TNS3, NCKAP5, PCMTD1, SIK2, PEAK1, PARD3B, MAML3, MYL6, SLC16A7, SLC15A2, EPCIP, PRMT2, MYH9, STAG1, LRP1B, KLHL29, MALRD1, MIOX, ANKRD36, RNF24, ALDH3A2, MAPK14, PLEKHA6, IFT54, KCNJ1, TSPAN5, ARHGAP21, UGT8, CLCN3, USP32, TPM4, PIK3CB, PLG, DDX24, HGSNAT, LBH, ATP2B1, TSC22D1, CRYL1, BMP7, FOSL2, TMEM213, SYNPO2, TBC1D12, PRKD1, CASZ1, ENOX1, EIF4G3, GOLGA8B, CALM1, FBXO21, HS6ST2, SH3GL2, AP3B1, AHR, DOCK4, ACAD11, RALGAPA2, ESRRB, ROCK1, PCNX2, SPOCK1, EPAS1, PIAS1, MAP2, CMIP, HPN, HNF4A, ZFAND5, KCNIP4, PANK1, ZNF331, MED13L, EIF1, ANK2, IGSF9B, ALDH1L1, IFNAR2, DENND4A, RAB11A, CD9, HYDIN, BCL2, MBNL1, FOS, PLXNB2, GAK, ARNT, GLYAT, ELOVL5, PATJ, CDH16, PAM, GRB14, RLF, PDE7B, SPATA17, ATP6V0A4, CCDC178, CUBN, AGFG1, XRCC4, SLC35D1, ATG4B, ABCC5, EYA2, MCU, PDGFD, ARL13B, CABLES1, CCDC7, ENOSF1, TFDP2, KMT2A, DLGAP4, VPS13C, ARIH1, TBC1D9, FBXL7, NRP1, TSPAN9, PDE7A, SERINC5, SRRM2, ASS1, PDLIM5, PDE1A, PLPP1, COL4A6, PTBP2, PPP1R16B, KAZN, JAZF1, MCL1, DENND5A, MICAL2, GON4L, NEK7, TMEM131L, SFMBT2, SKI, MBD2, ZKSCAN1, TSC1, OSBPL3, ACACB, PLSCR1, MBOAT2, NRCAM, SNX25, LIMS1, WRN, EIF2AK3, THEM4, ATP1A1, TLN2, TIMP3, KCTD1, ROR1, TFPI, ARHGAP8, TAPBP, PALLD, OGDH, POR, PHLDB2, WSB1, NHSL1, DNMT3A, ACTR3C, CFAP221, DPYS, ESRRG, PPP2CB, LSM14A, LDLRAD4, SYNE2, ARHGAP10, VDR, NPAS2, DDX5, IGFBP7, ARHGAP29, MTHFD1L, VAV2, TBL1XR1, NFKBIZ, ATF3, CDH9, HRH1, KLF12, URGCP, GRM8, FGD4, SLC8A1, LRP6, PAX8, STARD13, ZBTB7C, TBC1D14, CCSER1, KIRREL1, TACC2, HIBADH, STAT3, DMGDH, SLC22A6, ABCA10, RPL34, FHIP1A, CLDN1, ATXN7, DMD, SEPTIN6, OSBP2, ENOX2, PRODH2, SPTBN1, TFCP2L1, MAN1C1, PHLDB1, FAM171A1, DOCK11, AHNAK, ABCC3, MTMR3, TOX, FGGY, SUSD6, FAM199X, DLC1, TRAF3, KIF16B, CNNM2, MAGI2, BHMT, CA10, ZMAT1, MRPL33, ENPP1, PABPC1, SLC44A1, AGL, MYRFL, CADPS2, DOCK8, ITPR2, MYO10, ARHGAP28, CSGALNACT1, NUP153, GRHL2, WWOX, RYR3, MICAL3, EIF3M, SEMA3C, WDR45B, TRPC1, NRK, DGKH, FAT1, KLF7, CHSY1, ANO10, PTPRD, SEMA6A, PDLIM3, IL1RAP, GDA, AKAP12, TRIM2, CCDC66, OGDHL, MEIS2, PAWR, DZIP1L, CLCNKB, HERC3, SLIT3, SPPL2A, ARNT2, SLC5A12, STXBP5, TNRC6A, MLXIP, INTS3, MAP3K13, MYO5A, PRKX, VCL, RNF217, WWC2, CMYA5, NPC1, MAOB, FGFR2, CS, EPHA7, NAALADL2, FLNB, EGR1, LAMC1, CTDSPL, USP31, FNBP1L, CNTN3, FOXO1, TSC22D2, SLC35F5, LDB2, HNRNPU, SULT1C2, EEF1A1, CYP3A5, RAB28, ACSM2B, HIP1R, THSD7A, AK4, COL6A1, PLS3, SELENOO, HMCN1, CPEB3, ARHGEF18, CCN2, ENAH, DPY19L3, NTN4, NID2, NEDD9, FRY, OPHN1, TSPAN12, ARID5B, BICD1, ABCB1, FGFR1, PKP4, SNRK, GLRX, RASA1, ARHGAP24, PRDM16, PDZRN3, CTNND1, RNF144B, ZNF808, ITPR1, ZHX3, CRPPA, CKB, SLC7A8, LINGO2, ACTN4, ELMO1, RAD23B, TMEM117, SLC28A1, CPM, CISD1, CYB5A, FCHSD2, UST, MAGED1, MET, CA12, GLS, ROBO1, PLXNB1, CIT, ACTR3, LDHB, PARD3, NHS, IPCEF1, CTIF, ALDH1A2, RNF152, RASGRF2, PCED1B, PPFIBP1, VTI1A, PLIN5, MAGI1, USP54, KLRG2, SETBP1, FNDC3A, PAG1, SUCLG1, ANPEP, ZFP36L2, MPPED2, SLC1A1, COMMD10, RHOB, PTPRG, PLCG2, ARHGEF7, ZNF680, DOCK5, PTPN21, KNG1, SGCD, NINL, LIPC, PCK1, PTBP3, NUP58, MITF, BCR, C1RL, ARMC9, COX10, PALM, RAPGEF3, CALB1, SYNJ2, PAPLN, RUFY2, RUSC2, FTO, LRRC8D, TPST2, NEDD4, UMOD, UTRN, PAXBP1, L2HGDH, MERTK, CPEB4, SLC12A6, MLF1, SESN3, ESRRA, DAAM1, COL4A2, PPP1R12B, SLC35B4, BCKDHB, MPDZ, PTPN14, NRG3, ARHGAP18, TMEM52B, CLSTN2, LPCAT2, ERBB2, RAPGEF1, FOXO3, PAK3, BCL2L1, RAP1B, SKAP2, ANKRD17, EPB41L3, CHIC2, ADAMTS3, DNASE1, POU6F2, EVA1C, FBXL5, ACSM2A, SLC4A11, NCEH1, TFEB, PDXK, FRMD4B, PPTC7, NRXN3, AVEN, UACA, ADGRG1, ACTB, KLF6, UGGT2, MYO9A, PLXDC2, THBS1, BCL9, NPR3, COL4A5, AUTS2, SGIP1, KCNJ16, RBMS3, CCNL1, MGME1, STAT1, CYS1, SUPT3H, KATNAL2, MALT1, PAQR5, RECK, FOXN3, CGNL1, LMNA, XYLB, SLC2A11, ZNF827, PRKCQ, BMPR1B, LARP4, ADGRG6, ERGIC1, EVA1A, PACS2, MRRF, SNX29, ATP9A, CHD1, GMDS, TFAP2B, FTCD, NFIB, CLIC4, AGAP1, TXNIP, TMEM164, PDE9A, RARB, PELI1, ZFPM2, STIM1, WDR72, FNIP2, SNTB1, EHHADH, PTK2, TNNT2, SLC25A33, GOLGA4, CEP152, RGL3, SLC12A2, TRMT9B, MTMR12, HECTD2, TNC, FMN1, BKGD, MUC1, PAH, ANKRD33B, MSI2, PLCB1, LONRF2, NEK11, SPATA6, PARD6B, TENM3, ZBTB44, CD200, HAGH, CBLB, PDZD2, NR3C1, BNIP3L, AHCYL2, ACADVL, ADHFE1, DAB1, CRY1, CCDC144A, TRPM7, ARSB, PFKL, WDFY2, TRA2B, ACTN1, ACSL4, TANC2, MCTP2, DDAH1, TRIO, STX18, GLIS1, ATP8B4, PTPN9, EML4, YWHAZ, LUC7L3, SLC35F4, TEX2, EPHX2, RAB40C, CRYBG1, APBA1, JUND, MYH10, LRFN5, ZNF618, UBAP2, RASA2, CLINT1, ICA1, PKNOX1, HDAC8, AHCYL1, AGPAT3, TMEM72, RPS6KA6, EPM2A, EPB41, ABTB2, SLC25A12, QTMAN, MBP, CHCHD3, APBB2, ARHGAP42, ELOVL7, GPCPD1, DPP6, TSHZ1, MYO1E, CHN1, NR4A1, RPL13A, ST3GAL6, DEK, ATP1B1, CEP83, OTUD7B, CCDC198, PER1, SUGCT, RNPC3, SPP1, PFKP, DPY19L2, SRGAP1, IVNS1ABP, MRTFB, CFH, FAM13B, SYNE1, WDR44, P3H2, HPRT1, GALNT10, BOD1L1, PLCL1, GALNT14, ZNF608, RRAGD, CYTH1, PHF21B, N4BP2L2, EDIL3, SLC38A11, TJP1, SPIDR, KIRREL3, ASAP2, EIPR1, HNRNPLL, TOX3, POU5F1, PICALM, MTURN, CLYBL, TNFAIP8, SLC38A2, GPR39, ME3, SCIN, DNAI4, MGAT5, MAST4, SYK, LONRF1, CDH2, RAB2A, CCNH, NDRG1, CAMSAP2, FAAH2, OXNAD1, ZBTB20, SH3RF1, TPD52L1, DEFB1, GBA2, GATAD1, PHF21A, RPS6KA3, SEC14L1, AFDN, ABI2, EXT1, WLS, ZNF385D, DUSP16, TGFBR1, PTPN1, PPP2R2B, RHOBTB3, LNX1, LUZP1, SLCO3A1, C2CD5, GK5, SLC13A3, AFG1L, MORF4L1, PLEKHG1, KLHL5, KCNK5, USP37, EGFR, SLIT2, PROM1, FREM2, CAMK2D, KIF13A, EGF, TPRG1, PRKCZ, MYEF2, TCAIM, HLA-A, NXN, ZNF98, UTY, ETS2, CACNB2, EPC1, USP2, ITGB5, ARL15, MYOF, GPAT3, EZR, ZNF493, MACROD1, SIPA1L2, EFHC1, GAB2, ANKRD26, EPB41L2, STAT5B, SPTAN1, VAV3, ITGAV, ERRFI1, HSPA4L, VCAM1, HECW1, HGD, PRKCE, PDE3A, GLCE, ADRA1B, ZFAT, CNKSR3, GPR176, SLC39A14, USP8, MAP7, ABLIM2, DLG1, RBPMS, DTNA, DNAAF9, UGP2, ALG13, MED15, KCNJ15, SEPTIN7, DNM2, CABIN1, MYO3B, ATP13A3, ABLIM1, PHACTR1, COL4A3, TACC1, INTU, HDAC7, SIM1, CRYBG3, TOB2, PRUNE2, DDX31, ERICH1, HEG1, PLA2G12A, MYRIP, FXYD2, AOPEP, CLCN5, UGT2B7, GOT1, CTSH, VPS41, TBL1X, ABHD17C, SORBS2, YPEL2, PITPNB, ARHGAP26, FTH1, PPP6R2, LYPLAL1, NAV3, LPP, GRIP1, CEP170, ZNF462, ZHX2, TFCP2, CTNNA1, TMPRSS2, DACH1, RHEB, CADM1, RASAL2, SGSM1, SUCLG2, BLNK, WTAP, FBXL2, SIN3B, ARHGAP6, MTUS1, XYLT1, SUSD4, RPH3AL, RGS6, GNG7, HSD11B2, DPYSL3, SAT1, ATP8A1, SPIRE1, LAMA5, ITGA6, UGCG, SSBP2, ARHGEF3, TLE1

Column: 41467_2022_34255_MOESM4_ESM.xlsx-TAL1-Unnamed_0
Caption: datasets were integrated in Seurat, and batch correction was performed with the R package Harmony**1**  Supplementary Data 1
Genes (1393): GNB1, SLC39A10, FOXN3, FOSL2, CLCNKA, GRIK2, ARID1B, LAMA5, ITFG2, TBCD, STRBP, COL4A3, SH3BP4, TRMT9B, ARB2A, TRA2A, SHROOM3, PTH2R, CLMN, MPDZ, UST, ZMIZ1, MSH2, SH3BP5, HIBADH, SHISA9, OSBP2, ADAM9, SLC6A13, RHBG, PTPN14, PDE3B, MAP4K4, SUCLG1, MIB1, EEF1A1, SPAG9, FNDC3A, FAM13A, HDAC9, KITLG, ZYG11A, LATS2, PLD1, EPS8L2, SOX6, EYA3, MME, XYLB, CDC14A, CNTN1, PBX3, COL6A1, XPC, BLNK, WDR6, MAST2, NUDT4, NAIP, ZNF618, PDE7B, SNX30, KATNAL2, FGFR3, PUM2, CHD6, SFRP1, EXPH5, NFE2L1, ENOX1, MYO5B, ARMCX4, PXDNL, PCDH9, PLA2R1, SSH2, EFHD1, BMERB1, CLINT1, SLC34A1, EPM2A, SPIN1, IL15, SLC5A10, JARID2, SYNE1, VCL, LIMCH1, SHMT1, ENTPD5, SLC13A3, LEKR1, SMS, SLC7A7, MAP3K13, POLD3, MICU3, RIMS2, ST6GAL1, ARMC2, ITPR2, SAT1, FYRD1, RBM25, PDZD8, BHLHE40, PRRG1, STPG2, TRIM2, SPP1, ARHGAP42, PTPRD, ZNF483, STIM1, LNX1, AP3D1, RUFY3, INTS6, DNAJC6, ENSA, APP, NUP88, SH3D19, B4GALNT3, SLC28A1, ZBTB16, CMBL, ZEB1, RPS6KA6, HGD, USP13, STIM2, FRAS1, RRAGD, KCNK1, CHKA, LRMDA, LYPD6B, AP1S3, TBX2, DMXL2, TMEM245, WBP1L, TLE1, SYNE2, SF3B1, SLC66A2, SEMA5A, ZNF682, MLXIPL, PLEKHA5, C1GALT1, SLC20A2, PRSS23, CNOT6L, IL6ST, ABTB2, SH3BP2, SGCE, L3MBTL4, RCAN1, PDK4, DNAI7, GAK, TRPC1, DDAH1, DOCK7, RGS7, AUH, SCD5, CACNB2, MRPS6, FLNB, YBX3, GALNT11, HSPD1, LPIN2, PDE8B, CIT, SMARCC1, RBFOX1, FHIP1A, CKB, SLC25A37, ASRGL1, SLC44A1, CLCN3, MYO1B, ITPR1, TRPM7, ELL2, EPN1, HIP1, RNF152, UACA, GALNT10, INPP4A, ELOVL6, PARP4, AGPAT3, KHDRBS3, ZNF493, SLC12A2, TSC22D1, SIM2, FN3K, PTPN1, MYRFL, DENND1B, MID1, SLC22A15, EPHA4, CAB39, CNNM2, ADAMTS17, ABI3BP, TOX3, SFXN2, THOC2, LMO7, MYO5A, PPM1K, P3H2, TMTC1, METTL25, MEF2C, RNF19A, GIPC2, ATP1A1, SGPP1, WWTR1, KCNK5, AMY2B, TFEB, HDAC6, FERMT2, GATA3, MAP3K3, TMEM51, ITGA6, VEGFA, BICD1, ZNF736, TBC1D19, MAPT, PLCL2, COX10, RHBDD1, ZBTB38, CASR, NPLOC4, SLC25A12, C5AR1, ACTN4, GRAMD2B, DDX17, SLC39A11, COL5A2, CLCN5, THRB, AHCYL2, ARHGAP32, DBT, NQO2, ASB3, CPEB3, PAPSS2, CSGALNACT1, FAM171A1, ATP6V0A1, CCNL1, UBR4, CDK8, ACYP2, ALDOB, ANKRD28, NUCKS1, RASGRF2, EPAS1, FGF14, WLS, EYA2, ATP2C1, ZMAT1, SLC60A1, NINL, CACNA2D3, PPM1E, ASXL3, SLC6A16, ACMSD, RERG, BHMT2, ZNF98, SAT2, SIL1, WWC2, XPA, GALNT18, UBE2H, AHNAK, CLDN14, BICDL1, F11, TMEM14B, TJP1, TNS3, GNAS, TGFBR2, PDE8A, NCOA2, SEPTIN6, GNG12, PRDM16, PLPP3, SRGAP3, CA10, ANKRD6, ETFDH, SORBS2, ITPRID2, AGMO, AASS, COL28A1, ADCY9, CAMKMT, TRAK1, TUBGCP3, TACC2, GOT1, RIN2, TBC1D4, XRCC4, TEAD1, AIG1, GALM, VPS13A, TGFBR1, HPRT1, ZNF559, ENTREP2, EBNA1BP2, MYO15B, PRKCH, HPN, TTC7A, SH3YL1, PRKCQ, SLC12A6, SMAD3, AGPAT4, PTPRK, EEFSEC, IGFBP7, NPAS3, ATP11C, ARHGAP24, GLDC, RANBP3L, IMMP1L, TTC38, FHIT, LONRF2, ACADVL, MYEF2, FTCD, D2HGDH, KCNQ1, WSB1, NR3C1, NEDD4, ENPEP, CEMIP2, KRABD2, CAPS2, CGNL1, LHX1, ASPA, ZBTB20, ZNF544, RALGPS1, PARD3, PHACTR1, UTRN, COL27A1, DAPK1, MIOX, CERS4, NT5C2, ZNF518A, ZNF532, MTX2, MALT1, CALCR, ADK, BICC1, BOD1L1, SGK1, ABHD17C, OCLN, HSP90B1, CMTM8, CAMK2G, CFAP221, NELL1, TPM1, SNRNP70, CAMK2D, GON4L, SGMS1, SH3TC1, SLC12A3, ABTB3, ACTG1, PSMA1, RPL13, PLOD2, PTBP3, STK32A, UBE2E2, LARGE1, SUGCT, RBPMS, GSAP, GRAMD1B, EEA1, SPOCK1, PITPNC1, ERC1, PARP14, ACSM2A, MGAT4A, PCSK5, WIPF1, RFFL, CAMK2N1, RGS6, ALDH3A2, SH3PXD2A, UGT8, YPEL2, PRICKLE2, TM7SF3, LRP6, PDE4DIP, TMBIM6, TAFA1, CMC1, ZNF680, RFX7, P4HA2, CUBN, MUC1, ICA1, ALDH1A2, MYO5C, KIF16B, HS6ST2, MTHFD2L, MGMT, APBB2, RNF24, HSD17B4, MYO1E, LIMA1, IQGAP2, TRPV4, KCNJ15, ZNF737, ATP2B4, GPX3, TRPV1, TMEM45B, LIPA, LRP2, LARP4, TNS1, CYFIP2, NCOA7, NPL, PCDH15, TIAM2, MPPE1, SLC17A1, POU3F3, PPFIBP1, VMP1, DPYS, SPAG17, TBC1D14, FREM2, SFXN1, SLC22A6, SH3RF1, MAN1A1, SLC39A14, AFMID, PTMA, RBMX, DDB1, CYP7B1, ZBTB44, AGXT2, ACOT11, PGAP6, PIK3R1, KAT6B, FRMD3, CYP4F3, STK39, TMEM72, KIAA1549, KLHL13, PLA2G12A, BHMT, ZNF385D, TAFA2, DUSP1, ZC3H12C, EIF5B, EEIG1, CHDH, PPP4R1, MTR, WNK4, DACH1, AMMECR1, DPEP1, PAQR5, ULK4, SLC2A9, PDE1A, NAAA, SGIP1, TTC28, ATG10, ABCC4, CCDC66, BACE2, RBM20, GCNT2, TANC1, RBMS3, RNF150, MYLK, HPCAL1, UPB1, TPST1, DOCK4, NME5, SIK2, SPEN, DPY19L2, HYCC2, MAGI2, PPP1CB, CALD1, RIMBP2, ABAT, TOM1L2, TOB2, DIAPH2, RTTN, UMOD, SUSD1, TENM4, RREB1, PRKCZ, SASH1, ESYT2, CEP120, PTH1R, PDE7A, MFAP3L, NFYC, ARFGEF3, COL18A1, R3HDM1, GPC5, AK3, LYPLAL1, ATP1B3, LPP, ATP1B1, CALM2, SLX4IP, INPP4B, FBP1, TJP2, SLC16A9, ESRRG, SLC12A1, RETREG1, ACP3, COA1, ADAMTS9, ITSN2, KAT2B, RNF213, TANC2, DNM3, FBXL4, MBNL3, TPCN1, HECW1, ARSB, SLC4A7, BRWD1, CALB1, PRKD1, IGSF3, MACROD2, RAI14, NCOA1, RNPC3, TUBGCP2, NAA16, MKLN1, TMTC2, ABHD6, SLC3A1, DMXL1, NAALADL2, HNF4A, GNA12, KAZN, VSIG10, MOB1B, SNTB2, IL1RAPL2, TRPM4, CTIF, EHF, RP1, ADHFE1, DENND5B, CACNA1D, SRRM2, TNRC6B, ERRFI1, FGGY, SEMA3C, RAPGEF2, CLEC16A, PRKAG2, INVS, ASPH, PODXL, KLHL32, FOXO3, SIM1, NAPB, GRHL2, RCAN2, HIPK3, RERE, UMAD1, NTRK2, ESRP1, WWOX, KLHL20, PDE3A, TRPM3, IMPA2, MTCL1, SULF2, DPH6, RAP1A, PPFIA2, CCNH, MFHAS1, FECH, OPCML, PPP1R16B, CCDC146, LIN52, ZNF254, FMO4, EGF, SLC5A12, SLC2A13, ITSN1, CPEB4, ACSS3, TBC1D9, ITGAV, SAMD5, SVIL, TMEM232, STK33, SGK2, ANK2, SLC22A8, VDR, SLC16A7, ITGB1BP1, ZNF138, DISP1, FAM184A, ACO1, IMMP2L, DIP2C, ASAP1, SCN2A, PAX2, MAGI1, PER1, BRINP3, WASHC1, ARSJ, PLCB4, RGL3, CMIP, TTC3, KCNJ1, EMX1, CCDC50, SACK1B, CCSER1, SLCO4C1, ADGRF5, TFCP2, FNBP1, KCTD16, NPAS2, ARHGAP29, SDK1, MOB3B, RANBP17, BTD, CRYBG1, MTURN, DLG3, PRKX, EHHADH, FYB2, MAP4K3, KNG1, CNTNAP3B, ITGB1, GOLGA4, ZNF385B, HIVEP3, SLC47A1, COL8A1, CFI, OSBPL3, FRS2, NHS, KSR2, ACAA1, MYOF, GPR155, ERBB4, MYO9A, SLCO3A1, MPC1, TVP23C, OPHN1, MOK, GRB10, MSN, GLRX, PACRG, DOK6, DUSP9, ARRDC3, SYTL2, CARMIL1, PLXNB2, OVOL2, SSBP2, THSD4, TPD52, CACNA2D1, INTS10, TBC1D1, CERT1, EPB41L1, PPP2R1B, ITGB3BP, SLC60A2, CMTM4, PAPLN, DEPTOR, OXR1, MERTK, GNPTAB, RNF43, ALDH6A1, MTHFS, FAM20C, DENND2A, IGSF11, CDK14, PCK1, ST3GAL4, FBXO21, GPI, SLC27A2, SLC16A10, ASS1, CLUH, PRKCA, NBEA, CNIH3, NOX4, EVC, PSME4, DAAM1, PCCA, SCN7A, MBOAT2, IQCJ-SCHIP1, FRMD4A, OXCT1, OPTN, BNC2, PLEKHA1, GOSR2, DYNC2LI1, SMIM8, GPRIN3, GNAI1, ANKRD12, DICER1, ABCC2, GANC, CBLB, TFB1M, SCIN, CCDC7, NOS1, SPATS2, RNF212B, SPATA13, AHDC1, ABCA10, FAM107B, NMT1, NHLRC3, KLF13, NLGN1, EPB41L3, KCTD1, WDFY3, TCAIM, TNFRSF19, LNPEP, GTF2H2, GMPR, MGLL, EGFR, GPC6, DNAH7, DHTKD1, NRK, ZMYND8, CNTN4, FAM227B, DSE, UGCG, PLCL1, RGS12, DOT1L, URI1, MECOM, CELSR1, USP25, ABCA5, DOCK1, IP6K2, SMG6, CHL1, PXN, LAMA1, MPP7, PAPPA, NAV2, ETV6, ARHGEF3, FGD4, CYP4A11, HOGA1, NRP1, MAPK4, MACC1, PDZD2, MTOR, ATP6V0D2, SNTB1, ARHGAP6, PIK3C2G, ACSM2B, SLC16A4, WDFY2, PLCG2, CLDN16, PRDM4, SORBS1, CXCL12, PPARGC1A, ZNF804B, DNM1L, HDAC4, HAGH, ZBTB1, RPS6KA3, PFKFB2, HIF1A, PALM2AKAP2, UNC5C, AKAP13, MSRA, KL, SPATS2L, CDC14B, CALM1, SEC14L1, GGNBP2, GLIS1, SAFB2, SLC38A2, PAWR, PEPD, ZKSCAN1, ZDHHC14, GLCE, CEP135, AEBP2, PLEKHA6, TRPM6, MROH7, SLC25A33, ABCC6, LRP1B, PIAS2, MCU, RGN, STK32B, KIF13B, MYO1D, ID2, TTYH3, GIGYF2, ZSWIM6, EDA, C11orf65, DST, MBNL2, TBC1D24, FRY, CCDC144A, SORCS1, BBS9, SPTBN1, ELOVL7, CAMSAP2, NPY1R, NEO1, AFF1, LUC7L2, SEPTIN11, TCF4, DAB1, CLIC4, DHRSX, CASK, MGME1, CLCNKB, ANPEP, KTN1, PDE9A, ATF7IP2, ARHGEF10L, G6PC1, TMEM116, SRSF10, PHACTR2, KLF12, SLIT2, BDH1, PLPP1, GP2, SLC25A42, SNX29, NRCAM, GPATCH2L, SREBF2, CACNA1E, PDLIM5, DNAJC19, TNIK, PLPPR1, CRTC1, MACROD1, KIDINS220, MAL, BRD9, FTL, RGL1, GAD1, RORA, CACHD1, STX3, CUX1, FIP1L1, PALLD, FGF13, STK3, ACSF2, EPS8, MGAT5, GPC3, RHOBTB3, PDE1C, ACSS2, CCND3, ACY1, BCL7C, PCNX2, SLC22A23, TULP4, TSPAN5, CDHR3, IRS1, UQCRC2, MET, GABRB1, TMEM207, SH3GL2, PALM, DCDC2, LIN7A, INSR, KDM2B, FXYD2, GADD45A, HEATR5A, PDCD4, C2CD5, VAV2, LIFR, AVIL, UBE3D, SFXN5, ZFAT, GOLGB1, GPR137B, PICALM, AP3B1, ACYP1, LRP5, SLC25A48, TMPRSS2, TMEM178B, GRM1, SYTL4, RSU1, IDH2, WBP2NL, BAIAP2, TNFRSF14, LAMB1, SOX5, ACACB, TDRD3, PPP2R2B, GSE1, NNT, FARS2, ZNF69, TENM1, RASGEF1B, POR, KLF6, TULP3, MCF2L, MYO10, STXBP4, DMGDH, TIMP3, PPP1R21, TMEM101, SLC2A4RG, KANK1, TNRC6C, PHLDB2, SUSD4, TRABD2B, SLC17A3, SLC36A2, AFM, CPVL, ARHGAP18, GRIP1, ITGB8, PPP1R13B, DHRS3, CPLANE1, CDK17, TGFBR3, FOXP2, GAREM1, AHCYL1, RDX, DNMT3A, SCNN1A, SKIL, DLG2, SHB, PTPRJ, PRLR, LPIN1, SLC4A4, CADPS2, MAGED1, SLC13A1, WDR72, ATP11A, EPB41L4B, HSP90AA1, PPARA, B2M, GPHN, TAOK3, AK4, ADGRL2, SGPP2, RAPGEF3, DZIP1, PPM1L, USP53, CFAP70, GLCCI1, RAP2C, LYPD6, ANKS1A, SKAP1, PPIG, DOCK5, ANKS1B, KIF21A, RAPH1, SLC36A4, ANKRD33B, ARHGEF38, GPAT3, SLC7A8, LLGL2, CECR2, TBC1D32, PCMTD1, PGPEP1, BCKDHB, ZFAND5, GALNT2, GCGR, PTGER3, ADD1, MIPEP, SGK3, BBOX1, AMN, KCNMB2, TOP6BL, CD2AP, IL6R, CREB3L2, GOLM1, LUZP1, COL4A4, DMTF1, PLG, SLC1A1, PTPRM, FHOD3, LRRC28, PLCB1, ANK3, CDKL1, BMPR1B, NDRG1, DOCK3, PRPF38B, DNASE1, CTSH, CDH2, MLLT3, OSBPL8, CCNL2, CDK10, FOXO1, SIPA1L3, CSPP1, HMCN1, PTPN4, PDZK1, DNAH14, FRMD4B, RABGAP1L, SLC8A1, BCL2, ATP8B4, FAM110B, SLC22A5, CDH9, CRYL1, KLHL3, TCIM, DSP, POGZ, CYS1, SLC15A2, EZR, MRPL33, MSR1, PDE10A, DIXDC1, SORL1, FUT8, FMN1, ACOX1, TMEM63A, SGSM1, LRBA, ATP13A3, N4BP2L2, RASSF4, CAPN2, RRAS2, KIF13A, PAH, RHEX, ADGRV1, MEGF9, SCMH1, FBXL7, AKAP6, FNIP1, GSR, KLHL24, SIPA1L1, CCDC178, ABCC5, CTTNBP2, ST3GAL1, PHF21B, GDAP1, MNAT1, HNRNPA2B1, ERBB3, SHROOM4, BEND7, MLLT6, FAT1, KLF7, CYP3A5, KDM4B, RANBP2, ARNT2, TFAP2B, LETMD1, SEMA6D, DSCAML1, SFPQ, PLIN5, PPARG, SF1, EFNA5, PAX8, RALBP1, MST1, SLC16A12, MSI2, ARHGAP10, PTGR1, CAPN3, PALS1, DOCK8, ACAD11, DNAJC11, ESPN, HOXB3, RESF1, MYO3B, TBL1X, UBE2E3, SAMD12, MYO6, FGFR2, PRKAA2, SULT1C2, ACSL4, USP2, GNG7, PDGFC, RAP1GAP2, SPAG16, OBSL1, MIA2, MYH10, GSTO2, BACH2, TSPAN14, CEP70, ARL15, CABLES1, CSRNP3, CABP1, ZRANB2, TMCC1, HPD, GRAMD1C, SLC22A3, ARHGAP8, AUTS2, PDE4D, PEAK1, MALRD1, PRUNE2, PRODH2, CCDC171, DTWD1, GLYAT, SLC47A2, ACSS1, BNIP3L, PKP4, COL4A2, RPS4Y1, ANKRD11, PRKG1, GDA, KCNIP4, ATXN7L1, MICU1, FGF9, FAXDC2, MAF, HIVEP2, ESRRB, PLEKHH2, THSD7A, ACAT1, EVA1A, STARD8, GABPB2, MSANTD2, TMEM164, SLC5A3, PBX1, ERICH1, CCDC198, LIMS1, UPP2, FARP1, RAP1B, HMGN3, TENT2, FIGN, ETNK1, NCKAP5, GLS, ITGA1, EML4, MFF, GNGT1, ACTB, ALDH4A1, CCDC148, PRXL2A, NR3C2, UGT2B7, FANCC, ROCK2, NMD3, TINAG, RAP1GAP, VWA8, TMEM65, CSNK1D, GUCY1A1, RAB11FIP3, CHRM3, SOBP, GTF3C1, RHOBTB1, LRRFIP1, DAB2, FSTL4, AGBL4, TTC14

Column: 41467_2022_34255_MOESM4_ESM.xlsx-TAL2-Unnamed_0
Caption: datasets were integrated in Seurat, and batch correction was performed with the R package Harmony**1**  Supplementary Data 1
Genes (390): GPAT3, ZNF292, SLC12A3, PDZRN3, TANC1, MAPK8IP3, LINGO2, EPN1, ARHGEF3, TMPRSS2, TANC2, COQ4, ACTB, SHISA9, FAAH2, ANKRD11, EIF3A, RAD51B, GP2, UGT2B7, CACNA1D, MET, ME3, GPHN, NKTR, ALDH1L1, KCNIP4, MYO15B, DAB1, MST1, FRMD3, CLCNKA, SUSD4, CEP290, SLC20A1, SRRM2, TRPM6, ASTN2, PTPRG, EMX2, SLC8A1, PABPC4, CKB, KLHL13, MAP2K6, AGBL4, BMPR1B, WNK1, CMC1, SCD5, FREM1, RCAN2, ARHGAP29, MYLK, FHOD3, FKBP5, PRRC2C, TBC1D4, RNF19A, SRSF3, MYH9, WDR6, TSC22D1, SAMD5, CPEB4, PPP1R16B, DGKH, ADGRG1, TOX, SOD2, SDC4, KANK1, OPHN1, PLCB1, RBM25, PLCL2, VAV3, NRP1, HNRNPA2B1, SIM2, PDE9A, TRIP11, NOS1, CASR, BICC1, KSR2, PRKAG2, SRSF11, COL18A1, NCEH1, TMEM52B, RHOT2, MGLL, MACC1, PAWR, PTPN1, RNPC3, LMF1, FAM107B, SLC2A9, FAM111A, APBB2, GLCE, SCNN1A, SFPQ, FOXN3, CPEB3, TRABD2B, PDZD2, CCNL2, ATXN1, WDFY2, FTL, MUC1, PFKP, LENG8, BCKDHB, USP24, SLC22A23, BACH2, USP8, HSP90AB1, HSPD1, GOLGB1, PPP1CB, MTSS1, B2M, ERICH1, MITF, DCDC2, LRCH1, TSC22D2, UGCG, IL1RAPL2, PBLD, MYOF, CRADD, IQGAP2, PLXNB1, THRB, CIRBP, MPHOSPH8, RPL13, NDUFV1, PALLD, DCLK2, VMP1, MDM2, BRD4, CHRM3, COL4A1, HIP1, CLUH, ARAP2, ANKS1A, CACHD1, ATP6V0C, RERG, PLIN5, DYNC2I1, TMEM116, MAML2, ANKRD26, MDM4, ESRRG, NEK1, GRAMD1B, KLF6, AKAP9, MIOX, FRMD4A, BSG, MOK, UPF2, CSAD, EYA2, RBMS3, RRBP1, ABTB3, TAF1D, AP3D1, ICE1, FGFR3, DOCK4, SREK1, COL4A3, EGF, ABCA5, FXYD2, RASSF4, SYNE2, BLTP1, SLTM, ST6GAL1, KCNJ16, GGNBP2, AKAP13, PIK3C2G, KCNJ15, FHIT, TPR, CBLB, MYO1B, SAFB2, NLGN4Y, DDX46, BOD1L1, NAV2, NOS1AP, CLASP2, DENND2A, UMOD, HSP90B1, ITPR1, LRMDA, TACC1, GOLGA4, TMEM245, LDHB, MAGI2, EEF1A1, SCML1, EEF1D, GULP1, MAEA, ATP1B3, TENM4, PRKX, TRPM7, SLC26A7, FRAS1, NISCH, MAGI1, CACNA2D3, CDK14, ICA1, CPD, PDE4DIP, VCL, CTSD, BPTF, EIF5B, ITGB1, DST, SQSTM1, LUC7L3, HSD11B2, EPB41L1, SON, RNF212B, GOLGA8A, STOX2, TOX3, PSAP, HDAC9, DACH1, ACADVL, GCC2, SORBS1, PLCG2, SPP1, LHX1, TRPM3, ZNF385D, SGIP1, LIMCH1, GPX3, WWOX, TTC3, CASP8AP2, SORCS1, GAK, MSN, DUSP1, COBLL1, SCN7A, HIF1A, LRRK2, B4GALT5, PLEKHA1, MPPED2, SCN2A, PDK4, ITGA3, ATP1A1, COL27A1, EPS8L2, IFRD1, PTH1R, PRKG1, PLPP1, RASGEF1B, ZMAT1, SELENOO, SLC5A12, GRIP1, HNRNPDL, ATP6V0D2, ZNF83, SLC16A12, ARL15, PPP3CA, CACNB4, DNAH7, EPB41L3, ACTN4, ADGRL2, ITGA6, KIF12, ITPKB, TPD52, PACRG, SRRM1, FMN1, CMYA5, CNNM2, CLCNKB, BAZ1B, KCTD8, ENO1, ACTG1, PIP5K1B, ZBTB16, SLC4A7, RPS24, PRP4K, VDR, U2SURP, PAX8, SAMD4A, ATP11A, PCK1, PDE10A, TPST1, HSP90AA1, OGDHL, TACC2, CD24, USP2, KLHL3, KL, PPIG, UBC, PEBP1, ZC4H2, CD59, PTMA, RTN4, EIF4A2, CNOT6L, PRPF38B, ITGB8, TPT1, WDR72, TFAP2B, SOX5, CALCR, ABCA10, ANKHD1, DDX24, RPL21, TMEM259, ATP5F1A, KAZN, CA12, TIMP3, SLCO3A1, ACTR3, CCDC144A, DZIP1, CCNL1, CTDSPL, PFKL, BHLHE40, PDE4D, CCAR1, ZBTB20, CADPS2, GADD45A, TBC1D9, ATP6V0A4, RNMT, TFPI, CDH16, TPM1, MECOM, SEMA6D, RIF1, SLC12A1, COL4A5
